Gene lists read by software from the paper's tables and supplementary files (Rummagene). Names were converted to human gene symbols, whatever the organism studied; row order is not kept.

Genes (13): LEKR1 KCNAB1 ADCY5 GDAP1 COL27A1 FAF1 TCEA2 ZBTB38 HIVEP3 LRP5 WNT4 HLA-DQA1 EEFSEC
Column: 41588_2023_1343_MOESM4_ESM.xlsx-Supplementary_Table_2-Unnamed_6
Caption: We conducted a GWAS meta-analysis of gestational duration in **1**  Supplementary Tables 1–17

Genes (24): WNT4 KCNAB1 HIVEP3 TFAP4 LRP5 LEKR1 COL27A1 LSM3 GDAP1 AGTR2 EEFSEC MYOCD HAND2 ADCY5 KDR HLA-DQA1 FAF1 EBF1 MRPS22 RAP2C TET3 TCEA2 FBXO32 ZBTB38
Column: 41588_2023_1343_MOESM4_ESM.xlsx-Supplementary_Table_2-Unnamed_7
Caption: We conducted a GWAS meta-analysis of gestational duration in **1**  Supplementary Tables 1–17

Genes (23): MRPS22 EEFSEC HAND2 RAP2C HIVEP3 TCEA2 FAF1 LRP5 TFAP4 HLA-DQA1 AGTR2 GDAP1 MYOCD EBF1 FBXO32 KDR LSM3 WNT4 TET3 COL27A1 KCNAB1 ADCY5 ZBTB38
Column: 41588_2023_1343_MOESM4_ESM.xlsx-Supplementary_Table_2-Unnamed_8
Caption: We conducted a GWAS meta-analysis of gestational duration in **1**  Supplementary Tables 1–17

Genes (6): ADCY5 RAP2C WNT4 AGTR2 EEFSEC EBF1
Column: 41588_2023_1343_MOESM4_ESM.xlsx-Supplementary_Table_3-Unnamed_1
Caption: We conducted a GWAS meta-analysis of gestational duration in **1**  Supplementary Tables 1–17

Paper: PMC10101852
